Gene lists read by software from the paper's tables and supplementary files (Rummagene). Names were converted to human gene symbols, whatever the organism studied; row order is not kept.

Genes (7): CBLL1, METTL14, METTL16, METTL3, RBM15, RBM15B, WTAP
Column: main.nxml--Homo_sapiens
Caption: METTL3 and METTL14 are core components of the m6A writer complex (Figure 1B and **Table 1**)  m6A writer proteins and homologs across different speciesMETTL3METTL14WTAPKIAA1429 (VIRMA)RBM15RBM15BHAKAIMETTL16Unknown

Paper: PMC6112310
